Paper: PMC10241165
Source: Rummagene, which extracts columns of genes from supplementary tables. Genes are given as human symbols even where the study used another organism, and not in the table's order.

Column: peerj-11-15388-s002.xlsx-Sheet1-CT_value_of_RT-PCR
Caption: Raw data for Fig. 5  Click here for additional data file
Genes (7): CCR5 IL6 CXCR5 ACKR3 CXCR3 IL11 CCR10
